Paper: PMC11411093
Gene lists read by software from the paper's tables and supplementary files (Rummagene). Names were converted to human gene symbols, whatever the organism studied; row order is not kept.

Column: 41598_2024_67769_MOESM1_ESM.docx-0-Full_Cohort_Male_vs_Female; 41598_2024_67769_MOESM1_ESM.docx-0-RRMS_Male_vs_Female; 41598_2024_67769_MOESM1_ESM.docx-0-PMS_Male_vs_Female; 41598_2024_67769_MOESM1_ESM.docx-1-RRMS_vs_PMS; 41598_2024_67769_MOESM1_ESM.docx-1-Tumefactive_vs_Other; and 1 more
Genes (77): ADA, ARTN, AXIN1, CCL11, CCL13, CCL19, CCL2, CCL20, CCL23, CCL25, CCL28, CCL3, CCL4, CCL7, CCL8, CD244, CD274, CD40, CD5, CD6, CD8A, CDCP1, CSF1, CST5, CX3CL1, CXCL1, CXCL10, CXCL11, CXCL5, CXCL6, CXCL8, CXCL9, DNER, FGF19, GDNF, HGF, IFNG, IL10, IL10RA, IL10RB, IL12B, IL13, IL17A, IL17C, IL18, IL2, IL20RA, IL2RB, IL33, IL4, IL5, IL6, IL7, KITLG, LIF, LIFR, LTA, MMP10, NGF, NRTN, NTF3, OSM, S100A12, SIRT2, SLAMF1, STAMBP, SULT1A1, TGFA, TNF, TNFRSF11B, TNFRSF9, TNFSF10, TNFSF11, TNFSF12, TNFSF14, TSLP, VEGFA

Column: 41598_2024_67769_MOESM1_ESM.docx-6-CCL11
Genes (14): CCL28, CD244, CXCL5, CXCL6, GDNF, IL17C, KITLG, LIFR, MMP10, TGFA, TNFRSF11B, TNFSF10, TNFSF12, TNFSF14
